Gene lists read by software from the paper's tables and supplementary files (Rummagene). Names were converted to human gene symbols, whatever the organism studied; row order is not kept.

Genes (108): CUX1, CCNL2, TOP3A, BRCA1, GMNN, PMF1, USP11, KIF20B, CDKN1A, ZNF106, ADNP2, ZNF362, ZNF507, BAG6, SRSF3, ARID5B, YEATS2, NOC4L, DTL, CENPF, MIS12, TAF4, TAF5L, ASF1A, BLM, SUDS3, RAVER1, SKP1, ZHX1, ZNF780A, WTAP, HSPA6, MAML1, LIN52, NUDT16L1, BCL11A, MORC4, NFRKB, CHD8, CCDC77, ZBTB40, ZBTB21, DDB1, PDCD2L, ZBTB10, HIVEP1, POLE, SGO2, TRRAP, GPATCH8, NCAPG2, UHRF1, ZEB2, KNL1, USP7, NOMO2, RBM42, LRIF1, JMJD1C, RPGRIP1L, UBR5, TFAP4, ZNF644, PSMB4, LIN9, TSHZ3, CLSPN, ZNF217, TICRR, ARB2A, ARMC7, ZFC3H1, OTUD5, DEDD2, TRIM24, NCOR2, KIF18A, ZNF536, MYBL2, ARHGAP11A, CUL1, ZNF281, FBXO38, HSF2, CDT1, RNF169, RNF40, DEDD, QSER1, NFE2L1, ERCC4, NR2C1, STYX, CCNA2, EHMT2, DHX40, PCGF1, ZXDC, EP400, TADA2B, PRRC2B, POM121C, WEE1, BCOR, MEAF6, HDAC3, POLK, GATAD1
Column: 41598_2019_39368_MOESM3_ESM.xlsx-specific_interactors-Unnamed_0
Caption: The complete list of specific interactors and raw data are provided in Supplementary Table **S2**  Table S2

Genes (2460): TMOD3, TTC9C, ING3, PICALM, KIFC1, RAB18, DDX31, TM9SF3, POLR1E, AP2A1, DCTN2, SUPT16H, SAR1A, PPIL3, MEPCE, PA2G4, BMS1, FAM91A1, TSLIG3A, CFAP20, VPS25, IRAK1, RAB11B, CCNE1, RPL19, GTF2H1, AFF4, LARP4, FASN, UBXN7, ZFYVE16, NCK1, DHX16, MACROH2A1, USP39, UTRN, TBP, LIMA1, SMARCE1, PC, GEMIN4, DDX46, BRD4, GSTM3, CEP55, QSER1, ZCCHC8, ZNF708, CSDE1, TOP2B, FAM135A, NAE1, NUP98, MTBP, NSRP1, CARMIL1, SMCHD1, FTSJ3, GLMN, MBD3, LIN52, MRPS5, ATP1A1, DEPDC1B, DDX54, SEPTIN11, NPLOC4, MAGT1, ETFA, STK4, CACYBP, CCT6A, SARNP, GLUD1, CANX, RBM5, MCCC2, CTPS1, SEC13, SF3B5, STOML2, DDX39B, HNRNPD, PRDX5, LRRC49, AKAP8, HBA2, RTRAF, PSMD12, NAA50, NSD2, HSDL2, FAM111B, UCK2, POLR2A, MFAP1, IRS4, APEX1, CMPK1, DSC2, FIRRM, ZNF282, SIN3B, MEAF6, CHERP, MCCC1, SREK1, HNRNPR, CNOT1, AP2M1, CORO7, RPS4X, MAP2K1, SLC25A1, SMC3, LEMD3, ACAT1, GNAS, TAF5L, CKAP4, SEC63, COPS3, SAP130, UGGT1, DDX56, CLINT1, DHCR24, NCBP2, TXLNG, CAMSAP3, GMPS, PIK3C3, PRPF40A, SNW1, HSPD1, MKLN1, ARL8B, DHX29, SSRP1, AP2A2, CCNA2, CRMP1, ARCN1, SLC25A13, VCP, SHMT2, HAUS7, WDR81, EEF1E1, CLASP1, MAPK1, ARMC7, DARS1, TEX10, NUSAP1, MRPS35, ZNF8, ANAPC5, NDUFA10, WDR41, EIF4E2, MTREX, DPYSL5, EBNA1BP2, RCOR3, ATP6V1A, XPO1, TCOF1, MOGS, RING1, LSM5, EPS15, TES, UNC45A, MB21D2, MRTO4, USP48, RESF1, TIAL1, FMR1, CDCA5, C9orf78, CAP1, POLE, MT-ND1, SNU13, GTPBP4, YBX1, GFPT1, HDGF, TCHP, GTF3C3, RAB7A, THOC2, PSME3, RPL34, TFDP2, CFDP1, STAM, ZNF622, NIPBL, TBK1, DIP2A, ARL2, LARP1B, PPP1R12A, CWF19L1, EIF4A3, VCPIP1, OIP5, CHMP5, NAP1L4, TRIR, ESYT1, RAI2, RHOA, PSMA4, L3MBTL2, DNAJC13, EIF3M, BAG5, RANBP3, XIAP, UBXN1, PRKAR2A, ARPIN-AP3S2, H3C7, BACH1, CEP170, LIN54, TXLNA, FBXO22, PDZD11, DEAF1, ANKRD28, NUFIP2, WDR3, ZBTB35, KDM3A, GPATCH8, TUBB2B, DIMT1, YWHAG, N4BP1, UBE2L3, AGO2, TUBB4B, ZC3H18, RPS6KA5, TOP2A, AFG3L2, MYL6, MTMR1, ATP5F1A, RPS25, HNRNPC, ATAD1, LZIC, TRIM25, TOP3A, UBTF, DNAAF5, NOP58, RAB6A, ZMYM4, RNPS1, JUN, PTRH2, PCMT1, SF3A2, G3BP1, TAF4, IPO11, ZHX3, LSM14A, WDR43, DVL1, MATR3, IPO9, POLA1, TRIM56, LYAR, UPF3B, LARS1, EPRS1, LIG1, SNRPD3, DDX5, IGBP1, DKC1, CCT5, HAUS6, CCNB2, CEP192, OFD1, LSM3, IFT27, RBM23, CPSF4, RPS3, GNL2, ECD, STIP1, ZNF354C, PDCD11, ZNF711, EIF2S2, TIMM50, PUS1, VBP1, RBM14, IK, ATG2B, SEH1L, HMGA1, RPS6, ATP5PB, BRIP1, RABL6, INTS4, GPKOW, PPME1, TSNAX, ANKS1A, TARBP1, ANAPC7, DDB1, TAF7, WBP11, DSG2, CAPZA2, RBM15, UBAP2L, FKBP3, PRDX6, CDK13, MSH2, ZEB1, SRSF7, CD2BP2, PSMB4, EPPK1, PPIP5K2, TOMM22, SMARCD1, KANK2, RBBP8, TANK, RPL13, STAM2, CPSF1, NUP214, HNRNPA0, NAA15, SRSF3, SLC25A10, MASTL, GLRX3, RBM39, STK3, UBE2O, E2F3, YWHAH, FSD1, LIMD1, TUBB2A, CS, BOP1, WDR7, PSMD14, SRPRB, EZR, HSP90AA1, WEE1, DENND4C, KNL1, LIG3, FHOD1, CAPRIN1, PSMD6, SRSF6, BAG2, KPNA3, MIER3, PWP2, CDKAL1, SUZ12, DNAJC7, IFT74, PHF12, PLS3, SAFB, PIN1, CDKN1A, RPL11, MAPK9, SCYL2, PFN2, RPS15, ENTR1, EIF4B, ATP5MF-PTCD1, ACTA1, TFDP1, NOC3L, CCNB1, POGZ, RPL7L1, MFHAS1, SCIN, RBAK, PAK2, RBM19, DDX23, SF3A3, COPE, SRSF2, RTF1, ITSN1, RARS1, SETD2, MYBL2, ASXL1, AP1B1, NFIA, NR2C1, CPSF6, HADHA, NDUFS7, DNMBP, SKP1, PSMD8, DLG1, MRPL38, PPWD1, POLR2L, RRP15, PSMC1, HTATSF1, ANAPC1, RAF1, DNAJB11, YLPM1, PLIN3, NUP155, HMGB2, SWAP70, NBN, ACTG1, KDM2B, ZNF780A, BCORL1, PDCD4, HNRNPH1, RPS2, WDR45, ZNF362, PPP1CA, MYO1B, ZNF512, SENP6, CTTN, TTC1, THOC3, G6PD, ATP6V1C1, UBE2N, BEND3, HELLS, MBD2, NUDCD3, DEK, KIF1A, PGAM1, RPRD2, FKBP8, LSG1, EYA4, ZYX, SYAP1, ACACB, NOMO2, SNRNP70, SF3B1, RBM6, HNRNPAB, LARP4B, IBTK, MRPL1, CAMK1D, ATP5MG, SPART, RPL36, TBC1D8, EIF4G2, LRTM3, CPVL, PNP, FARSA, PRMT7, FBL, SAP18, ALDH7A1, STAU1, KRT9, PRPF3, PHF8, SARS2, PCCA, RRP7A, CACTIN, ASNS, AZI2, MRPL44, AK1, SCML2, EIF3E, SH3GLB2, YTHDF1, DLGAP5, HECTD4, JMJD6, RBM3, UIMC1, MCTS1, DDX17, EPB41L2, CCNT1, C1orf35, ATP5PD, CDT1, TFAP4, SMARCA4, PATL1, WRNIP1, RPL15, LRRC40, QRICH1, RRP12, SNRPD2, SNAP23, RPS19, IRF2BP1, MAML1, ELP1, TUBB, SRFBP1, DRG2, ICE1, CIRBP, SEC22B, ABCF2, NUBP2, HUWE1, PLEKHG1, TCP1, RPL14, ALDH1A2, NCAPG, ACTN4, ERC1, PPM1G, RPS27L, COMMD3, DARS2, POLR1C, EHMT1, NFRKB, EXOSC3, ABCB7, ARID4B, IGF2BP1, DNMT1, ESCO2, NRBF2, MSANTD2, AAAS, RCL1, U2AF2, TTN, COPG2, RAD50, UQCRC1, NAF1, PPP4R2, CHAF1A, NXT1, RPS11, HAUS3, CALM2, NUDT16L1, RAB5C, ISYNA1, LANCL2, RPS8, TIGAR, WIZ, HK1, STAT1, NCAPG2, BAP1, SET, GPATCH1, RHEB, TRIM33, TMPO, HCFC1, CCDC77, SNRPD1, PDRG1, RIOK1, RPA3, MAGED2, CWC27, DDX18, ARAP1, FXR2, SUGT1, PRDX2, SPAG7, UBN1, GPX1, EFHD2, CHAMP1, RBM12, SSR4, NME1-NME2, RIF1, GAPDH, BCL11A, KEAP1, LAS1L, CCAR2, EDC3, LRRC41, KLC1, SYF2, SPC25, UPF1, CDC25C, CIP2A, TARS1, FLI1, HNRNPLL, HM13, NEDD1, PRMT5, USP7, TXN, CAPNS1, AIFM1, IGF2BP2, KPNA4, NAP1L1, DDX49, SRM, LARP1, ACIN1, IGF2BP3, USP1, ADAR, RPS10, ACOT9, CUEDC2, SRSF9, ZNF148, KRI1, AP3D1, NELFA, RBM25, DNAAF2, SIRT1, BUB1B, AK2, CCNB3, TNRC6B, MLH1, EXOSC7, RRM2, WDR70, AGPAT1, RPS6KA1, DNAJB6, BAG6, KBTBD6, VDAC3, ZBTB40, ATXN2, PIAS4, ASF1B, MRPL24, IMPDH2, RPL23, SMAP1, EFCAB8, PAF1, SPTBN5, TUBG1, GMEB2, RELA, PRIM1, UQCR10, NOP53, HACD3, PDIA3, SNRPA1, WRN, SNRPB2, RRP36, TRIP6, FSAF1, RRP1B, GATAD2A, GAR1, BCLAF1, FAM120A, PEX14, PSMA2, ELAC2, NELFE, RB1, KIF5C, FAAP20, SPAG9, RPL26, IMMT, EIF2B1, TBPL1, PSMD7, HNRNPUL2, TXNDC12, ATG2A, COPB1, SF3B4, FIP1L1, PSMD2, ANP32B, PMPCB, VAMP3, MRTFB, HYOU1, CDC27, PNISR, SMC4, SNX9, BTF3, PHAX, RPL10A, EMSY, ORC4, NCAPH, ZMYM1, PURA, MRPL46, YARS1, DTL, E2F6, ZFR, SEC61A1, SRSF1, RNF169, NUP188, METAP2, PTGES3, PCF11, C9orf72, RPL13A, DIAPH3, SLC25A5, THEM6, CSK, PTPN11, NUP88, GPS1, RRM1, SLBP, BLVRA, MRPS34, RAB11FIP1, CBS, HSPA1L, MNAT1, PPM1D, EIF2S1, XPO7, EIF4G1, MRPL3, KIF1B, HSP90AB1, FAM221A, MAT2A, DNAJA3, AGTPBP1, KIF2C, CSNK2A1, RBM33, AIMP1, SGF29, RAB5A, HSPA1B, INTS11, HYPK, H2AZ2, AGFG1, NPAT, C1orf52, ZNF598, ACLY, ATXN10, FTO, SF3B3, SDE2, TSLIG3B, COPZ1, ABR, PTBP1, RPRD1B, MACF1, PARK7, SIPA1L2, ATG3, DNAJC11, CSTF2T, AP2S1, TAB1, NUP85, ELP6, ARFGAP2, DMAP1, ARF5, TAF9B, DDX10, POLR2B, RPLP0, IFIT5, THRAP3, PTPN1, LMNB1, SF3B6, BCAS3, TNPO1, BLM, C11orf58, HSP90B1, PRDX3, PELO, XRCC5, PRDX1, SENP3, TUFM, PPIH, TWF1, CNN3, PXN, DNAJA2, FAM114A2, IPO5, FAM50A, RECQL5, PAIP1, CSNK1A1, KIF5B, WDR48, ELL, MRPS31, DYNLL2, FOXK2, PTCD3, FKBP4, COMMD8, TAF6L, RNF20, SLC25A6, PMS1, ACTL6A, ZXDA, WARS1, WAPL, RAD21, KRT18, ANKRD17, WASHC4, SF3B2, LRRC47, CCT7, IDH3B, YKT6, KDM1A, ADD1, RFLNB, GAPVD1, DHX38, TASOR2, EXOSC2, RNF8, NEK9, PIK3C2A, HNRNPA2B1, ANAPC4, ZNF518B, FAM193A, CCT4, EIF3D, TP53BP2, CAST, EFTUD2, CFL2, EDC4, SNRPE, SKA1, DDX39A, CPSF7, RPL21, ZNF292, G3BP2, NOL8, API5, JUNB, RPSA, ANK2, DVL2, CBR1, INF2, ZNF638, IPO8, DAZAP1, TAGLN2, PDHB, GMNN, SYNCRIP, XRCC1, NSUN2, TBL3, OSBPL8, ESYT2, ELP5, ETF1, UBE2T, PRCC, COMMD3-BMI1, ALDH3A2, ABI1, RPS27, CYCS, CDKN2A, PDHA1, NASP, PKN2, PRC1, ATAD2, RBM26, TPR, ABCB10, EIF3H, CDK1, TCEA1, NAA38, BCOR, COPS5, NCAPD2, DNTTIP2, XAB2, SNRNP40, ZZZ3, NTMT1, INTS9, DHCR7, SLX9, CHTOP, ACTR2, PRPS2, WDR83, ZNF326, SMARCB1, DDX6, PFN1, GTF2E2, MAPRE1, PELP1, HMMR, THOC7, WBP4, RAB21, MORC4, LBR, EEF1G, SHCBP1, ZHX1, APBB1, CDC42, WDR36, MIS12, KHSRP, ATAD5, EIF3L, MTA2, GAK, XRCC4, GOPC, NECAP2, HDAC2, EIF3B, STK38, HEXIM1, AURKB, CNOT3, ALG13, PSMB2, RANBP2, ZBTB9, DOT1L, CCT2, RPL27, PRPF19, MAP4K4, RNASEH2A, ATF3, ARL3, PRPF31, NKRF, INTS13, NPM1, SMARCC2, HNRNPA3, ATP5MK, NELFCD, VRK1, INPP5F, TBL1XR1, UBE2E2, NDUFA13, GABPA, ACACA, STK26, SMG7, RPL28, ZNF280C, VPS4B, ZNF655, SERPINH1, JMJD1C, MRPS27, ERCC3, NME7, ZNF644, GRWD1, PSMD1, TUBA1B, PDLIM3, PGRMC2, ZFC3H1, AP3B1, NCBP1, PDCD6IP, OBI1, DNAAF10, VAPA, SNRNP200, SCRIB, JMY, TRRAP, HSPE1-MOB4, VPS72, STMN1, PSMA1, ASCC3, BUB1, PUF60, NCAPD3, GPHN, PDS5A, NUDC, ATP2A2, ACSL3, PTPN13, CRKL, HSPA4, NACA, CSE1L, PSMC4, TANC1, ATAD3A, HLA-A, CWC15, CFAP298, CNN2, RPP30, UBFD1, PMF1, DYNC1H1, PRPF4, BTAF1, SUPT20H, OGA, DROSHA, FAM135B, GON4L, NCBP3, UBAP2, USP11, ARID3A, UBN2, ARID5B, DDX1, NUP153, ATAD3C, TTK, RPA2, SLK, RHOG, ARL1, ZNF91, CKAP5, HNRNPH2, DNAJA1, BRD2, HLCS, AAK1, GNPAT, RBM48, EXOSC4, RPS12, CPNE8, IPO7, TMEM33, MRPL12, PRMT1, RC3H2, SMC1A, SBNO1, ARHGAP17, PPAN-P2RY11, TUBGCP2, TBCEL, SKA2, RPL3, PDCD2L, WTAP, IRF2BP2, SFXN1, SKIC8, ATP5F1C, TOPBP1, UVSSA, BCL7C, EED, ASCC1, OSBPL11, BRCA2, MYL12B, UBE3C, MYO6, RBPJ, SNAP29, TRMT10C, INTS14, RDX, GTF2A2, ORC5, PIP4K2A, FEN1, DNAJC10, CAMK2G, PSMB5, MYO1A, RAN, MRPL22, U2AF1, BUB3, RLF, RPL6, PLEKHA5, RPS9, WDCP, PPP1R7, RPL31, CCDC124, UBE2S, CIAPIN1, TOE1, DUT, RSRC2, YEATS4, PRR14L, ZC3HAV1, PAXBP1, KDM5A, TCERG1, NDUFS1, GEMIN5, DSN1, LMNB2, YARS2, RRS1, VIM, SRSF5, H1-10, STRAP, DPY30, SALL2, RPGRIP1L, ZNF207, ATXN2L, HAT1, ATP6V1E1, MICAL3, CCT8, RAB14, PDE4DIP, ZNF318, PRDX4, SPC24, HAUS1, TIMM44, NCKAP1, SATB2, CDC23, LCP1, CENPT, DCP1A, CDC73, TRMT61A, TNRC6A, RBBP5, RPL22, RAB1A, TJP1, EIF3K, RHOC, PLK1, DDX52, RUVBL1, TAF1, SS18L2, COPB2, ELOC, DPCD, POLDIP3, RPF2, ZNF106, MYBBP1A, BCCIP, RTN4, DDX47, PSME3IP1, UQCRFS1, EIF2B3, RPLP1, PYGL, BACC1, SATB1, KDM5C, CDK5, PCYT1A, HLTF, PPP4R3A, YY1, TP53, DNM2, RPP25L, HBS1L, BRCA1, TARS2, PHGDH, URI1, ISOC2, HLA-C, TNPO3, MTHFD1L, CBX4, RBM10, GID8, LRWD1, ZNF451, NANP, CWF19L2, TADA2B, RUVBL2, AHNAK, PPIA, RANGAP1, SH3GL1, PSPC1, WAC, TK1, HARS1, DST, SRRM1, NXN, RPL23A, PRPF38A, RFC2, SMG9, KRT10, YY1AP1, EEF1A1, DDX20, MRPS2, EIF3F, SYNJ1, CHMP4B, FAR1, FIGNL1, ECPAS, PUS7, SHTN1, PAICS, DDX24, SRSF10, HADHB, PSMA5, SCAF8, DCTPP1, PDCL, ASPM, NR2C2, AHSA1, CORO1B, BPTF, PSMA6, MTA1, UTP11, IARS2, MRPL23, CHD8, STT3A, TRIM27, TKT, WRAP73, DLAT, WDHD1, H4C11, STYX, DHX37, ZNF609, TRIM9, CDC20, RXFP2, MT-CO2, NOSIP, PRKAA2, DHX8, SKP2, DYNC1LI2, KIFBP, CAMK2D, ZBTB33, IQGAP1, ATP6V1B2, DCAF7, NUP54, MKI67, PCLAF, TXNL4A, MCM10, SEC23IP, ARF6, MCM3, UXT, RPAP3, AP3M1, MOB4, LIN9, KHNYN, PCID2, H2BC5, ZXDB, HELZ, DAD1, TXNL1, PSMD3, RSRC1, KPNB1, LENG8, FLNB, KAT7, MZT2A, NUCKS1, ATN1, APOB, SAE1, CCAR1, MEF2D, RAI14, PCBP2, SLU7, RPN1, GNL3L, NUP205, DEDD, ANP32E, WWOX, NUP58, LTV1, TSHZ3, STK39, YTHDF2, HNRNPL, CRNKL1, RPL10, MRPL49, PARP1, RNMT, CCNH, AURKA, URGCP, CAPZB, MTHFD1, CLTCL1, XPOT, RPL32, EPB41L3, NTPCR, CSRP2, CDK7, HSPH1, SLC25A11, HAUS2, MEN1, PABPN1, BRAP, ACOT1, RPL5, CHD3, FOXRED1, DNAJC2, PRPSAP2, ZNF687, OTUD5, ECHDC1, OAT, DCP1B, TNIP1, SURF4, EPX, XRN1, PFAS, HINT1, RPS26, SETX, LDHB, SMN2, PEX5, PSMD13, PTDSS1, DHX9, UTP4, PRRC2C, PSMG1, SPEN, CCDC97, TARDBP, ACOT7, KRR1, ZNF830, ATP2B4, ASF1A, TTC4, EHMT2, UFD1, CKAP2, PQBP1, RIOK2, PFDN2, TFIP11, NUP133, ABCF3, TACC3, RPLP2, USP28, TAF6, MRPS9, TRIP13, SUGP1, KIF22, NUDCD2, PPIB, BRMS1L, SLC2A1, RSL1D1, TPGS1, SEC23B, CDK11B, MSH6, RPS5, ARPC3, ZC3H14, GNL3, PPIL4, MED10, ELP4, TUBB6, LIMCH1, RBBP6, PSMC2, SLC25A3, NNT, PSMA3, CLPX, SLC25A4, RCC1, NIFK, ASH1L, LRPPRC, MPP1, NUMA1, FAM32A, GSPT1, JUP, PAK4, AGK, DACH1, HSPA8, CNP, RAB34, ELOA, SINHCAF, EP300, PFDN1, SRP72, KIF2B, TET1, ANK3, POLH, RAB1B, PHC2, MTMR6, RPS24, SRPRA, CSNK1D, VIRMA, TJP2, SUB1, PSMD4, HP1BP3, NVL, CSTB, PABPC4, RPL4, RPS21, NT5DC2, GTF2F2, DCAF5, CDC5L, GRIPAP1, KIF20B, CTNNAL1, KAT5, WDR44, CPNE3, TIPIN, EPS15L1, SLC25A12, EXOSC1, WDR18, HSPBP1, LONP1, PDCD5, TNIK, NSL1, NOL9, DDX21, ZBTB10, GSE1, NDRG1, UCHL1, PRRC2B, MAP1B, NME2, HSPA6, KDM2A, SMARCA5, RPL35A, SUPT6H, SRSF11, DHX36, NUP42, TIMM23, RNF2, CCNL1, UBA1, NAMPT, DSP, DHPS, PRDM2, NSFL1C, H2BC3, EEF1B2, ORC2, TOMM34, MLLT1, METTL14, CAMSAP1, KRT19, SEC16A, HAUS4, DPYSL3, CMTR1, H2AZ1, ASCC2, COPS4, DYNLT1, GTF3C1, POLD1, DLD, PSMB1, CHORDC1, TADA1, LDHA, ANKHD1-EIF4EBP3, PRPF8, ILKAP, EIF5B, EFHD1, KMT2A, SAMHD1, ABI2, MRPS17, ARHGAP35, RFX1, ABCD3, SND1, NOP56, CTBP2, MCM4, USP10, HNRNPUL1, AP3S1, ORC3, DHX35, SLC1A5, BBX, ALDH1B1, HDAC3, EWSR1, GTF3C4, RPL27A, LSM12, RPL7A, EIF5, NCOR1, SKIC3, NEBL, RBM20, CCDC43, UBE2M, MRPL2, KIF23, FRG1, PPP6C, PRPF18, CD2AP, CDK12, ENAH, PHF3, MAP7D3, NOC4L, RPL38, CDK2, RAB2B, RPN2, PIP4K2B, DYNLRB1, SLC16A1, EIF3A, BAZ1A, CDV3, NF1, PCNP, MYH9, TRAP1, AATF, ILF2, KRT8, NUP160, CTCF, TASOR, HNRNPDL, COPA, PRAF2, CFAP46, TSPYL1, ARFIP1, ARHGEF2, HDLBP, VPS13C, NUDT21, TADA3, IARS1, SF3A1, DBT, HAX1, MRPS10, RTL8C, PEF1, SART1, HIVEP1, AFDN, PLS1, BCAS2, XPO5, PRP4K, JPT1, EIF2S3, STAG1, U2SURP, SEPTIN9, SKA3, NELFB, SRCAP, RPL9, UBE2D3, MTA3, PHB2, ZNF512B, KLC2, CEP350, RAB9A, PHF10, SRP9, CCDC174, CDC123, GTF2E1, ZSCAN18, PRKAG1, FXR1, RPL12, SMNDC1, QKI, SON, VCL, WSB2, RAB3GAP2, RPS28, SNX2, DIP2B, CUL4A, CTNNBL1, RACGAP1, HDAC5, FUBP1, YTHDC2, NSD1, SMARCC1, GIGYF2, ANXA2, MAP7D1, CORO1C, NPEPPS, GLYR1, RRAGD, CTNND1, PCDH19, ABCF1, TCF20, UBE2I, RPS27A, TEX2, SCAF4, SLC4A1AP, KIF4A, AHCY, RACK1, PKM, ABCE1, MDN1, PSMC6, RAE1, DHX15, TAMM41, CLNS1A, ESS2, GTF2B, CCDC85C, DDX42, ENO1, MGA, NPHP3, MMS19, CLTC, ATRX, NOP16, NUP93, GINS2, AIMP2, GGA3, TSLIG2, MRPL37, ZNF273, BAG3, ASH2L, PDXDC1, GLO1, ATP5F1B, LRRC59, ECH1, GIGYF1, TIPRL, EXOC4, EIF2AK2, GTF3C5, COMMD4, ATF7IP, CORO1A, ST13, RFC4, PSMD11, DHX30, SRP14, FBXO5, PAPOLG, SLC3A2, SUPT5H, PHF21A, MED14, PCNA, POLK, CEP43, H1-3, NFATC2IP, HACL2, UTP14A, EIF6, GPX4, DNAJC8, PFKL, PLEKHA1, HSD17B10, RBM4, PPP1CB, CC2D1A, DBN1, FAU, XRN2, YME1L1, NDUFV2, ELOB, FBXO38, TRA2B, PSMA7, AHCTF1, EZH2, SKIC2, PIAS2, COIL, NCOA5, NFE2L1, ASS1, BAZ2A, EIF2A, SMARCAD1, UQCRC2, BIRC6, DCTN1, IPO4, KPNA2, USP5, GART, CCDC86, CUL3, CENPH, NOPCHAP1, TOX4, SNRPG, AKAP8L, RNF40, KHDRBS1, NSA2, TBCE, RPL8, ARHGAP21, TPD52L2, MDC1, PPP2R1A, LCORL, PFDN6, ERH, L3MBTL3, GTF2A1, WIPI2, CUL1, RREB1, ANLN, TECR, ALYREF, PCCB, RTCA, PCM1, HSPA4L, KIAA1671, MYSM1, RPL18A, TWF2, PSMC5, COPS7A, SSBP1, NFIB, ESF1, AAR2, INCENP, CSTPP1, UBB, MBIP, CDK9, CBX2, SF1, ARF1, AP2B1, RAPGEF6, GTF2F1, NOP2, MIS18A, ADD3, ERLIN2, YJU2, SCAMP3, VPS35, RBM27, CCNK, CASP8AP2, EMC1, CBL, GPALPP1, TSFM, MTDH, CCNL2, MED27, PRKDC, GADD45A, BAIAP2L1, ARHGEF7, MLF2, PLRG1, VDAC1, UCKL1, DIS3, PSIP1, MARK1, LSM4, CIZ1, MCM7, KRT1, NMT1, EIF2B5, RAPGEF2, SNX1, SDCBP, BRDT, TRMT1, ZSCAN21, HEATR1, ARID3B, MED12, NXF1, RPS16, WDR5, NDUFA9, SGO2, MICOS13, RBMX, HNRNPK, EIF3G, LMNA, PCBP1, PCGF1, FUBP3, STAT3, PDAP1, ADGRV1, ATP6V1H, RPS15A, SEC24C, ANKRD11, POLR2H, SART3, STUB1, MCM5, RPS13, RPA1, CAND1, WDR26, CMAS, EIF4H, DNM1L, KIF2A, ZNF24, CDKN2AIP, RAB13, MCMBP, RCOR1, HDAC1, ATP2B1, CTR9, KARS1, THAP11, NOL6, SLFN11, WDR6, MCM6, PPHLN1, HLA-B, EXOSC8, SFPQ, NCLN, SNCA, FLII, MAP4, RFC5, CHD4, RAB2A, MIER1, SRP54, POLR3C, MRPL47, RECQL, TPD52, PDLIM1, DNAJB1, CFL1, ARFGAP1, NUCLEOLIN, PALD1, SYNE1, EP400, ERCC4, TRMT6, NCOA7, YRDC, TOP1, SMC2, CCDC47, ADNP2, VARS1, MED22, EIF5A, SRPK1, EIF3CL, ACTBL2, PPA1, CPSF3, OCRL, KRT2, C1orf198, PGD, TRIM24, PSMC3IP, NAA10, STEEP1, ZNF281, EMG1, NSDHL, TRIM28, RARS2, EHBP1, KATNA1, TUBA1A, KPNA6, LUC7L, AARS1, MRPS22, INTS12, KIF20A, USP15, LSM2, UBE2A, TYMS, TTF2, ZC3H15, USP14, COPS2, GSK3A, MLEC, MYO1C, ACTR3, ARAF, DHX40, MORF4L2, NUP50, RPL7, ZFP91, PSMC3, SAFB2, PYGB, SQSTM1, CHD7, SCFD1, CUL4B, HSF2, HPRT1, CREBBP, HSF1, ZNF516, FERMT2, UBR5, TICRR, GCN1, FUS, TRIP12, ZNF507, DNAJC9, CALD1, HSD17B4, RAVER1, MCM3AP, ERBIN, TUBB4A, PRKAA1, DBNL, HNRNPM, PPP6R3, YWHAE, GATAD2B, RPS14, EIF4E, RNGTT, CENPF, CLPP, RBBP4, PAPOLA, EDF1, LARP7, EMD, P4HB, KIF18A, POP1, PPP2R2A, DIDO1, NDUFS3, PFKM, ARB2A, SERBP1, NHLRC2, FANCM, STX5, PGM3, WDR77, CDK11A, ZMYM2, BIRC5, PPP1R10, SPDL1, DAP3, OGT, PASK, CDIPT, PPIL1, PIAS1, DIS3L, ZNF92, XRCC6, PRIM2, TSN, CPSF2, PNN, RPS7, GOLPH3, DPYSL4, WDR12, GRB2, WDR82, CKB, MTR, GATAD1, SUDS3, EPB41, HSPA2, MECOM, EXOSC10, HNRNPA1, ZNF592, ARL6IP5, BRIX1, GPATCH11, HSPA9, GADD45B, ALDH18A1, RPL24, SLC25A19, DOCK7, DNAH7, POLD3, HNRNPF, EXOSC9, UBLCP1, RPL35, PRUNE1, ELF2, FOXK1, DVL3, STK24, CBX1, HDAC9, GTPBP1, EEF2, EYA3, PDIA6, SFSWAP, NONO, ZDBF2, MAGED1, NRDE2, PPP4R3B, LUC7L2, CYLD, EXOSC6, RADX, GTF2I, ADNP, RBM11, PFKP, LRBA, NOP14, CBX5, PPP4C, MARK3, TFCP2, TRMT112, MED1, RPS18, PIH1D1, TCF7L2, ARHGAP11A, DCAF13, PRRC2A, CDCA8, CDC16, EIF3I, PARG, HMGXB4, GTSE1, TTC28, SIX4, PI4KA, SEPTIN6, RBM17, MIS18BP1, POLA2, RPL18, DDOST, STT3B, C1QBP, CCT3, UBA2, KIF11, ILF3, PKP2, CYFIP1, UHRF1, PRPS1, CHMP2B, PES1, ZBTB21, PPP1CC, ECI1, AASDHPPT, FANCI, COASY, RPS3A, RANBP9, CTNNA1, MRPS23, NAT10, SIN3A, URB1, RBBP7, NOL11, TPM3, HSPA5, VPS26A, ELAVL1, RAD18, PSMB3, PGRMC1, LRIF1, PRKACA, LUC7L3, WDR11, IWS1, EEF1D, PABPC1, PIP4K2C, INTS1, COPS6, PSME2, CSNK2B, PHB1, BSG, DPYSL2, TAF15, USP9X, ZMYND8, HAUS5, SMARCA1, UTP18, CARM1, RBM22, MORC2, DPM1, ZEB2, KIN, LUZP1, FARSB, PRMT3, RAP1B, RANBP1, CUX1, PCGF6, E2F7, ZMYM3, DPF2, ARF4, ACP1, SUPT3H, BIVM-ERCC5, PLOD1, CRK, VDAC2, CHAF1B, KDM3B, MCM2, FLNA, CPNE1, HNRNPU, RBM42, HSPA14, CSNK2A2, TANGO6, WASF2, PDCD6, TLE3, NSD3, BUD31, DDX3X, HSD17B12, COPG1, MRPS26, TBCB, SLC2A11, DDX41, ERLIN1, ATP5PO, ZXDC, CDC37, USP36, PML, RTCB, SNRPN, MAPRE2, RPL30, NARS1, METTL3, E2F2, TBC1D15, TPX2, ACTR1A, NACC1, TSR1, PDLIM5, PUM3, ZC3H11A, SRRM2, MORF4L1, PFDN5, SNRPF, RPS6KA3, YWHAB, NOLC1, BOD1L1, PPP2CA, RPL17, WNK1, COQ8A, RPP40, YEATS2, DDX27, DRG1, SRRT, SUGP2, RANBP6, SEC23A, CLPTM1L, NCOR2, CTNNB1, RPS23, PRPF6, POM121C, HDGFL2, MRE11, COPS8, CRYBG3, TOMM40, CBX3, NKAP, NPM3, HSPB1, BARD1, NUP107, ME1, SRP68, DDX50, NUP62, POLR2E, SULT1A1, CYFIP2, YWHAQ, PALLD, CAPZA1, STAG2, DDX55, KIF18B, RPS20, RPS17, SSB, ZNF629, BAZ1B, KPNA1, SEPTIN7, CIC, DEDD2, PGAM5, H1-2, EIF4A1, AKAP11, RPS10-NUDT3, HNRNPH3, TLN1, NUDT5, CDCA2, DHFR, EHHADH, TRIM26, TELO2, POLR2C, DNTTIP1, SNRPA, DIAPH1, MTMR9, PALM2AKAP2, MRPL41, ZNF217, C9orf40, UBR4, RCC2, PPP2R5D, CAD, SRSF4, ZNF536, STRN4, EIF4G3, UBR7, UNG, PPIL2, HAUS8, EXOSC5, MSH3, PYM1, YWHAZ, ZKSCAN1, MTCH2, CLSPN
Column: 41598_2019_39368_MOESM3_ESM.xlsx-raw_data-Gene_name
Caption: The complete list of specific interactors and raw data are provided in Supplementary Table **S2**  Table S2

Genes (522): GPC1, RUVBL2, LUC7L2, U2AF2, ACTB, HTATSF1, RPS27, FBXO38, RPS7, SRRT, HNRNPH1, LEO1, TUBA1C, MORC2, OGFOD1, MTREX, ARGLU1, KRT18, RPL38, EEF1B2, WDR26, MYO1D, STK38, RPS26, ARB2A, YWHAB, RFC5, NOPCHAP1, LMNA, NUCLEOLIN, GPATCH3, SET, ERH, INF2, TRIM21, DYNLL1, TUBA1B, RPL18, CDK11B, FLG, YWHAE, CALM1, RPL18A, HUWE1, ACTL8, BCORL1, ACTN4, CCT3, ENO1, CORO1C, CNOT10, IQGAP3, RPS13, SF3B6, MYO1C, RPS4X, RPS19, NTPCR, PRDX1, TBC1D4, GAR1, GREB1, CCT6A, TPM4, SMC2, RBM39, RANBP10, ARPC4, MCM3, RPS8, CHD4, PSMD1, TRIM28, EEF1G, AP2B1, RFC4, RPS14, NSMCE1, GIGYF2, POLR1B, PPM1B, RICTOR, FAM120A, MATR3, MYL12B, HNRNPC, PAPOLA, PSMD2, SNRPC, THRAP3, PSMC1, TMPO, NELFB, ZFP36L1, NAV3, PRMT5, DHX40, MAP4, PCGF6, MAGED2, CAD, HNRNPDL, TOP2B, GSPT2, PPIL4, XRCC6, ARL6IP4, LAD1, CCAR2, LIMA1, TXN, CLRN3, IPO5, TCOF1, H4C9, PPP1CA, KRT19, EZR, ERCC6, HERC2, S100A16, EIF4G1, ANKRD28, RPL35, TUBB6, DCAF10, EIF3B, CUL4A, FAM91A1, TAGLN2, TUBB2A, S100A13, PPP2R1A, AGPAT1, PFKFB3, HDAC1, CTSB, PSMD13, H1-4, EIF3L, U2SURP, PAF1, CCT8, RPL24, KDM1A, ACTR3, HNRNPK, GID8, EIF5A, RIOK1, PRPS2, SF3B3, IQGAP1, ILF3, YWHAQ, ACSM2B, SRP14, HNRNPA0, RPS15A, HDAC2, SVIL, TCEAL4, TCEAL1, WDR77, TRIM27, EIF3D, TMOD3, TJP2, EEF1D, LGALS1, ROCK1, PPP6C, DNMT1, SPTBN1, NKAPL, TUBB3, SSRP1, ACTR2, FRYL, GALNT10, GCH1, EIF3K, RUVBL1, KLHL6, CAPZA1, KRT2, PPM1A, NT5C2, PIP4K2C, RANBP9, CSNK2A2, RPSA, CAMSAP3, HSP90AA1, YBX3, NOP58, ARHGEF2, TOP2A, CFL1, FIGLA, GLYR1, SFPQ, MCM5, PSMD14, NAP1L4, DNAJA1, BANF1, EWSR1, MGA, SNRPB, MLH1, CLNS1A, SMCHD1, RNF220, RFC2, HNRNPF, SRP72, MKI67, BRWD1, RPS10, TONSL, HNRNPA3, RIF1, TUBB2B, OBI1, ORC3, TUBB4B, CCDC88C, RPS3, GSTP1, PFKM, SPIN1, EIF4A1, CTNND1, ILK, EIF4B, DCAF4, PSMC5, RTCB, RBMX, EXOSC9, DEK, FLNC, PPP6R1, RPS18, EIF3E, ANXA2, H2BC12, SERPINH1, PSMD11, SUPT16H, MKLN1, PPIA, RPS9, EIF3M, FLNA, EPB41L1, CCAR1, DHX34, HNRNPD, IQGAP2, LUC7L3, MYCBP, LSM14A, HNRNPM, CSNK2B, GDI2, EIF3I, GEMIN5, SNRPD3, DHX15, ABCF1, XRCC5, RRBP1, PSMD7, KHDRBS1, DYNC1I2, KRT10, ABCF2, DEDD, MYO1E, DDX46, CIT, RPS28, MYH9, ATRX, PFKP, PSMD3, PPM1G, RPL14, COPRS, BCOR, RPS2, PTMA, AKAP13, SRSF2, FBL, KIF11, SPTAN1, ACTC1, RPA3, ACTR1A, YY2, CCDC6, KRT9, YWHAZ, KRT1, RFC1, HSPH1, DDX1, RPS20, CMAS, KDM2B, CAPS2, ASNS, PIP4K2B, PSMD8, PKM, CCT7, SLTM, SNRPB2, WARS1, PPP1CB, NPM1, DCTN2, PRSS3, LGMN, MYO6, ERCC2, PSMC3, RTRAF, MOCS1, SKP1, RPS12, VCP, RCN2, HSPA8, SYNCRIP, LMO7, DSTN, CKAP5, RPS11, WRNIP1, SNRPD2, USP15, TAS2R60, HNRNPR, PHIP, UHRF1, S100A11, MYO1B, EIF3C, DDX17, DDX24, HNRNPLL, NIBAN1, CSNK2A1, MYL6, DAXX, TBCCD1, VIL1, HSP90AB1, EEF2, RPS3A, TAB1, CIRBP, ZNF207, LRCH1, MOB2, DDX41, FUS, PRPF8, SRP9, RNF2, VARS1, PHLDB2, MUC16, PSMC4, ELAVL1, LARP1, ZNF469, DNAJA2, SAFB, TSEN34, NPM3, TCEAL5, SNRNP70, BUB3, PFKFB2, NAP1L1, PCGF1, RCC2, SF3B5, HNRNPL, PFKL, S100A6, HNRNPU, EIF3G, ELOC, STK38L, SF3B1, APOBEC3F, PCYT1A, CCT2, MYH14, C11orf58, EIF3A, EIF3H, USP11, TSPYL1, TACC3, SLC25A20, GAPDH, HSPB1, CPSF6, EIF3F, HNRNPA2B1, PLEKHG3, HNRNPH2, GSN, NOSIP, CHMP5, CPLANE1, PSMC2, PRMT1, POLR2E, PPP2CB, IVNS1ABP, USP7, CBX3, RPS6, KRT8, DDX3X, RACK1, SNRPE, NUFIP2, HSPA1B, PPIL3, KIF2A, EEF1A1, TSLIG3A, TRIP12, HSPD1, PCBP1, GCN1, RPS5, RAD50, TUBB, PRDX6, SNRPD1, SUB1, RBM10, RPS17, PSMD6, PSMD12, NELFCD, ZYX, RBBP4, GMPS, ANP32B, FLII, BOLA2B, POLR1F, SRSF3, NSRP1, ACTL6A, GRWD1, LRRFIP1, NONO, ABLIM1, U2AF1, HNRNPA1, RING1, RPS24, SRPK1, CETN2, DYNC1H1, DDB1, RTF2, UHRF2, ZNF326, PRPF31, CNN2, DDX47, SF3A2, MYLK2, H3C1, ALYREF, DDX39A, NOLC1, SRSF1, YWHAG, ACADVL, RPL19, CCT4, DHX16, SLAIN2, CLASP2, ARHGAP44, ARF4, ACAP2, HSPA5, TRMT2A, TCP1, SERBP1, TIAM2, SMN1, RBM15, RPS16, POLR2H, PDIA6, SF3A3, PSMC6, TPM3, RPS23, RPA1, SPINDOC, PTBP1, DDX5, SRSF4, RPS15, COLEC12
Column: 41598_2019_39368_MOESM2_ESM.xlsx-USP7-Hit_Gene_Name
Caption: in expression in ~70% of the cells at levels close to endogenous (Supplementary Fig. **S1**)  Table S1

Genes (547): FAM91A1, CAPZA2, DDX5, SNRK, INPP5B, RPS2, HNRNPA0, KNG1, CDC42BPB, ACTR10, FARSA, ABLIM1, AP1B1, KRT9, MPRIP, MYL6B, CSNK2A1, ARPC3, KRT72, TLN1, TMF1, ADD3, PARP1, EIF3D, RBM10, ZNF718, ACTR3, HDAC2, RRBP1, RBM4, RBBP4, SRSF5, ARF3, DYNC1H1, FXR1, MYO6, MYL9, RPS10, EIF4G1, MYL3, BSG, SPIN1, PCBP1, SUV39H1, SRP14, H1-5, RPS19, GTF3C4, SPTBN1, ARHGAP35, HNRNPL, IQGAP3, RAN, LMNA, HNRNPD, S100A10, SCEL, TUFM, ZNF638, ARHGEF12, COPG2, ARF4, NT5C2, RCC2, ANLN, RPS18, HSPD1, PPM1B, WRNIP1, ERH, EXOC5, EWSR1, EIF3A, DDX3X, AP2A1, OAS3, SNRPB, EXOC1, PANK4, LMO7, PSMC1, MYH9, HNRNPK, EEF1D, CTTN, XPNPEP2, WDR77, COPRS, STK38, MCM3, PABPC1, NUDT21, SLC3A2, PLS1, PRKDC, TUBGCP2, ARPC4, CCAR1, DDX1, H4C9, COL28A1, STK38L, HSPA5, DHX15, RPS25, AGPAT1, RPS27, UBR5, NAP1L1, SNRPC, BAIAP2L1, TRMT2A, RUVBL1, CNOT1, AHNAK, ARPC5L, DNAJB1, ACTB, COLEC12, SNRPE, LRRC53, ZNF626, ANXA13, ACTN4, SND1, CORO1C, SRRM2, CCAR2, MYBPC1, PRKG2, LASP1, SNRPD2, MIOS, SRGAP2, PPIA, CCDC18, PRH2, FBL, DDX39A, SEPTIN7, SPECC1, DSTN, ENAH, PFKM, EXOC2, PRP4K, NTPCR, REM1, IQGAP2, ASPDH, DDB1, DDX21, PKP3, BCLAF1, TMPO, RBMX, RUVBL2, RPS16, DHX9, SVIL, KIF23, PRPF40A, MYO7B, KRT1, PSMC4, PCBP2, LRRFIP2, INF2, SYNE1, CLNS1A, TJP1, AP2M1, EEF1A1, AFAP1, NPM1, GNB1, RPS13, ELAVL1, PEX6, FBXO30, GPATCH4, RPS23, CAMK2D, IPO5, MYH7B, MYH14, BAG5, H3C1, HDAC11, EPRS1, U2AF2, NOLC1, EIF3C, TPM3, MISP, SEC23B, KRT2, SRSF7, CCT7, MAP4, AP2B1, RPL23, COPA, DNAJA2, HNRNPA2B1, PPP2R1A, FCSK, FBLL1, CLTC, EIF3L, RAB10, PSMD2, RPL14, SRRM1, BANF1, SERPINH1, FRRS1L, VASP, EIF4B, ASNS, SUB1, ARPC5, GPR101, CFL1, UHRF1, SF3B6, CRTC1, YBX1, EIF3B, H2BC12, HNRNPR, TUBG1, LGMN, PSMD12, ZEB2, RBM15, WARS1, YWHAB, KHDRBS1, FLII, HSBP1, RPS11, RPLP0, SRP72, POF1B, SRP68, DHX29, SNRNP200, PPP1CA, HSPA6, PPM1A, ARFGEF1, ACTR1A, SRSF3, IRF4, MYL12A, CPSF6, SRSF10, HSPA8, ILF2, RFC5, ARPC1A, CKAP5, PDE6B, SNRPD1, CCT3, CHD4, PPIB, SRP9, ACTR2, VIL1, ANXA2, ACTN1, KRT10, PDS5A, LRRFIP1, TAGLN, RPS26, XRCC1, NOP9, RPS3, MARCKSL1, GCN1, CAPZB, PNKP, ARHGEF2, PLVAP, XRCC6, PRMT5, IVNS1ABP, HNRNPF, FLNA, TAF4, RPL38, PRDX1, SRP54, MYO5B, ARPC1B, SH3BGRL2, EXOC4, EPPK1, ABHD11, KRT19, FGFR1, TAGLN2, CCT4, SAFB2, DBNL, YTHDF3, SLC12A2, EIF3F, UACA, ARL1, SRSF1, AP2A2, CTNNB1, CALM1, RPS28, TRIM28, RBM3, COPB1, YWHAZ, RPL5, NUMA1, MYBPC3, PROSER1, EFTUD2, SRSF4, NONO, SLC2A1, RHEB, LUZP1, SFPQ, DAAM1, PALM2AKAP2, LIMA1, DMPK, CSNK1A1, HNRNPDL, MYO1B, CCT6A, KRT8, ABCE1, MATR3, ACADVL, GIPC1, RFC3, SCRIB, RBM39, PFKFB2, MYH15, HSP90AB1, IQGAP1, SMARCE1, MYO1C, USP47, TRIM21, TUBB3, DDX17, EIF3M, PACSIN2, CIT, CYFIP1, SNRNP70, RPS15A, XPO1, MYO1D, S100A6, DNAJA1, EFHD2, NUCLEOLIN, VCP, XRCC5, MKI67, PLEKHG3, EIF4G2, H1-4, HNRNPA1, CDC42, MTREX, TJP2, FUS, ADD1, CNOT12, SKP1, KRT18, CAPZA1, KNTC1, HSPB1, CAND1, SLAIN2, MYCBP2, PFKP, MSH6, STAU1, RFC1, TUBB2A, HNRNPM, TWF2, PTPRB, CLCN5, RALA, TUBA1B, TMOD3, SPG11, VAT1, CORO2A, GAPDH, EIF3I, SF3B1, RTKN, TUBB4B, EIF3H, NF1, LYPD1, FHL2, SNRPB2, CALD1, NOP56, SF3B3, PRPF6, ACTC1, HNRNPH1, GNL3, RTRAF, GID8, SEZ6L2, CAD, MYL6, S100A14, SPINDOC, INIP, NELFB, RPS29, GSN, HNRNPU, AKAP13, TPM4, HERC2, RIOK1, RPL26, SLC25A12, PSMC3, CNN2, EEF1G, RFC4, RPS6, LARP1, ILK, TWF1, MYL12B, RBBP7, RPS4X, HSP90AA1, EIF4A1, THRAP3, TUBB6, TXN, DPY30, SERBP1, SREBF1, RPS14, DAPK3, SPTBN2, PRPF31, TSLIG3B, SNRPD3, CTNND1, SH3BGRL3, MYLK3, LURAP1L, CHAF1A, EZR, TAF1, RPS7, FLNC, ANK3, PSPC1, GNA12, RPL35, MYO1E, PKM, PPP1CB, SRP19, WNT2B, MKLN1, TUBB, RTCB, AP4M1, CNOT9, PSMD3, ACIN1, CTSB, PXN, PAK4, S100A11, HNRNPA3, CSRP1, ATP1A1, MRM3, PPFIBP1, PSMD6, APEX1, LGALS3, EIF2S1, SF3A1, CGN, RPL24, MICAL3, GDI2, EIF3E, MYLK2, LAD1, EEF1B2, ARPC2, PPP1R12A, NCAPD2, VCPIP1, LUC7L2, PTBP1, PFKL, ABCF2, S100A16, AKAP8, PSMC6, PRPF8, RPS9, AP2S1, ALYREF, SRSF2, CORO1B, PLEC, MYO18A, UPF1, SYNCRIP, KAT2B, ACTBL2, ROCK1, FLNB, RPA3, SRSF6, ZNF598, DSP, TPM1, SPTAN1, SMCHD1, HNRNPCL1
Column: 41598_2019_39368_MOESM2_ESM.xlsx-β-gal_control-Hit_Gene_Name
Caption: in expression in ~70% of the cells at levels close to endogenous (Supplementary Fig. **S1**)  Table S1

Genes (12): USP7, PPM1G, DNMT1, GMPS, DDX24, USP11, TCEAL4, PPIL4, TMPO, DHX40, TRIP12, FBXO38
Column: 41598_2019_Article_39368.nxml--Identified_proteins
Caption: in expression in ~70% of the cells at levels close to endogenous (Supplementary Fig. S**1**)  Affinity Purification-Mass Spectrometry Results for FLAG-USP7FLAG-USP7USP7GMPSUSP11TRIP12DNMT1DDX24PPIL4DHX40PPM1GTMPOFBXO38TCEAL4

Genes (177): VIRMA, MKRN2, NEK8, DDX3X, ELAVL1, FAM120A, NUFIP2, PATL1, LSM1, CNTROB, RNGTT, TRIM56, DDX6, AGO2, RC3H2, ILF3, CPAP, DYNLT1, NXF1, TMEM216, LSM2, USP10, TMEM17, CNOT2, LSM14A, TOP3B, STRAP, VAPB, TNRC6C, MCRIP2, DAZL, GLE1, SAMD4B, THOC1, CEP290, UNK, TMEM237, RPGRIP1L, TCTN3, POC1A, FBF1, TBK1, CEP63, PUM1, NINL, RPGR, IGF2BP2, CNOT1, ODF2, POC5, NPHP4, OTUD4, LSM12, NIN, CEP19, CCP110, SCLT1, B9D2, YTHDF2, TMEM67, LSM4, TNRC6A, RNF214, UBAP2L, CEP89, SPICE1, ETF1, PARN, ALG13, G3BP1, RBM47, RBMS1, CEP162, KIF1B, EIF4A1, CEP170, NPHP1, CELF1, XRN1, SYMPK, CEP43, EDC3, SMG7, ZFP36, RPGRIP1, CEP44, DDX20, XRN2, CNOT9, B9D1, R3HDM2, KIAA0753, CEP164, PRPF19, PAIP1, LCA5, MEX3B, IPO11, CAPRIN1, FXR1, CEP128, ATXN2, CEP97, TRIM25, YTHDF3, DDX1, ENTR1, EXOSC10, ST7, EIF4A3, PRRC2B, DCTN1, TNRC6B, TCTN1, CEP120, CEP83, STAU1, TIA1, CEP104, EIF4ENIF1, PABPC1, CDC5L, CEP152, SYNCRIP, DCP1A, TCTN2, CPEB4, PAIP2, NCBP2, CTIF, TDRD3, ZC3H7A, YTHDF1, EIF4A2, POC1B, FUBP3, CPSF1, PCM1, FMR1, SSX2IP, EVC2, MARF1, SUPT5H, SMG6, DDX19B, LARP4B, IBTK, AHI1, GARRE1, CNTRL, HDLBP, CC2D2A, SMAP2, PPP4R2, CEP135, GTPBP1, MKS1, OFD1, CNOT6L, IGF2BP1, CNOT7, TUT4, FXR2, SASS6, PDCD4, CSDE1, ZC3HAV1, ANKRD17, STIL, CEP85, FAM120C, MOV10, OBI1, CETN2, PRRC2A, VAPA, LZTS2
Column: 41598_2019_39368_MOESM4_ESM.xlsx-200_bait_proteins-BioID_bait_protein
Caption: FLAG-FBXO38, despite the much higher expression levels of FLAG-USP11 and FLAG- β-GAL (Supplementary Fig. **S3**)  Table S3

Paper: PMC6389929
